Paper: PMC4405237
Gene lists read by software from the paper's tables and supplementary files (Rummagene). Names were converted to human gene symbols, whatever the organism studied; row order is not kept.

Column: v1.xml-Table_1-Gene_name
Genes (7): KPNA1 KPNA2 KPNA3 KPNA4 KPNA5 KPNA6 KPNA7
